Paper: PMC7442652 (part 13 of 14)
Gene lists read by software from the paper's tables and supplementary files (Rummagene). Names were converted to human gene symbols, whatever the organism studied; row order is not kept.

Column: 41467_2020_17876_MOESM7_ESM.xlsx-Data_4-Unnamed_11
Caption: network is built by extracting PPIs from PPI network between cell-type-specific genes (Supplementary Data **4 and Supplementary Note 4**)  Supplementary Data 4
Genes (1541): DTX4, INVS, CYP27A1, KCNH1, ANKRD18A, STK39, DTD1, ZKSCAN1, PPP2R2C, UBL3, TSC22D4, HMSD, SMIM5, LIMCH1, PRDX1, MRPL48, HEPACAM, ZBED5, HMOX2, LRRC1, KCTD8, ABTB2, DOCK3, TMEM235, ENPP2, MPP2, MRPL19, UFL1, SEPTIN4, LLGL1, ARHGEF37, ITGB8, GPR37, PAQR8, LRCH3, PTPRD, PLEKHG1, PDE1C, LHPP, RPSA, ANKRD65, PSME4, PFDN2, NAPEPLD, PEX5L, PIGP, SPOCK1, INPP5F, GK5, SLC22A15, DST, MVB12B, DEGS1, MAP2K4, FOLH1, ARFGEF3, TMEM59, PIGT, EVA1C, OSBPL5, CCNYL1, PMP22, C21orf91, SH3TC2, LARP6, NDUFS7, SRD5A3, MYLK, CNTNAP4, SLC27A1, CBFA2T2, PEX1, SGCE, KLHL3, FBXO7, CLIC4, ELOVL1, SNX29, ROM1, AGO3, ACTB, DAAM2, FAIM2, TMEM165, PIK3CB, RAD51B, PHAF1, PRIMA1, PTPDC1, ERMP1, SYTL2, PCSK6, ORC2, PCDH9, PSEN1, CREB5, DSCAML1, ATP1B1, GNA14, R3HCC1, SUCLG1, ATG4C, KDSR, TACC1, NLK, ZBTB20, LANCL1, PPP1R21, RBP7, CTNNA3, ABCD3, MAPRE2, AGPAT4, PIDD1, SGIP1, SEPTIN10, GSN, COX6C, STMN4, MTMR7, ARL6IP5, USP30, LZTS2, CMC2, RBPJ, CDKL1, TMCC3, GCLC, MAP4K4, BBIP1, CLMN, DNAAF9, RALGAPA1, ADORA1, GNG7, ANKIB1, C11orf71, TMEM144, CLIP4, GINM1, ATP9B, KIF6, NUP133, MICAL3, PTGDS, FKTN, RFC1, QTMAN, KIAA1328, PSMD7, TMEM151A, SMPD1, CDKN1C, MFSD6, TMEM63A, LRRTM3, MBD5, ACYP1, S100PBP, RHOBTB1, NIPA1, PRPSAP2, CMTM5, LITAF, RBFOX1, DACT3, HMGN3, CLDND1, ALCAM, CYLD, LLGL2, STK3, DMXL1, BAZ2B, ADCY5, TMPRSS5, TTYH2, NEK3, KCNJ2, CTTN, NDUFB7, JUND, DPYSL5, CDC42EP1, PICALM, SLCO1A2, BRF1, DYNC1I1, RNF125, ZFYVE16, SGK1, GATAD1, EDIL3, WNK1, GAMT, FAM107B, TPD52, SNX9, RILPL1, FAM124A, C1GALT1, ZNF708, PIGC, SGMS2, TRIM44, SGMS1, DIP2A, UBE2Z, RPS5, C1orf198, UBE2E2, ADD3, CYTH1, UBE4B, RNF13, ASPA, KCNH8, SLC4A8, PSMD11, ELMO1, LUC7L2, KEL, NKX2-2, PPFIBP1, PLD1, CORO2B, THAP6, SESTD1, AGPS, AAMDC, MGST3, ADIPOR2, NEGR1, FRMD4B, CCDC91, CADM4, USP47, GNAI1, ERMN, USP40, GOLM2, HBS1L, PLIN3, ELF2, HPN, DIXDC1, CLCA4, CDK17, AAK1, LIPA, TRAFD1, CPQ, MITF, FNBP1, PIGH, IGSF8, RTCA, BRMS1L, TANC1, CA2, CEP97, CLTA, TRPC4AP, PPDPF, ALG14, STAMBP, USP32, FN3K, SH3BP5, SYNJ2, RPL28, ST3GAL4, PAQR6, RASGRP3, ERGIC2, EXTL3, UBE2R2, MAP1LC3A, WSB1, BBS2, ARL8A, USP31, TOB2, ILKAP, MMS22L, MAX, SAMD8, NDUFS6, CPOX, PTBP2, S100B, RERE, EPB41L1, TCERG1L, BACH2, PAPSS1, S100A1, PLCL1, KCNMB4, GLTP, DPYD, TMCC2, WDR59, NFASC, SLC4A2, ACTN4, DCUN1D1, CDK19, SMURF1, ATL1, MAN2A1, ARHGAP21, TCP11L2, CLDN11, SMIM14, ZNF529, SLC35A5, ZNF609, PPA1, NIPAL3, DYNLRB1, SLC39A11, ENAH, MGAT5, MGAT3, HFE, DYM, PNPT1, SERAC1, INTU, LINGO1, TRIM36, ZFPL1, ADD1, DNM2, NAALADL2, CILK1, SPPL3, ZNF706, FTH1, HSD17B3, OAT, DMTF1, BLZF1, BEST1, SYT11, TCF12, DNM3, OCIAD1, FRMD5, CNP, RIF1, PDE5A, IGSF11, GRM3, GPSM2, SPDYE2, SORT1, ATG3, BCAS1, FAM13C, MRPS5, PTK2, SH3PXD2A, CAMK2N1, ARHGEF2, TRAPPC9, TFCP2, CDKAL1, AFMID, MBNL2, PCBP4, PHIP, NMRAL1, RHOG, RCAN2, SPAG9, FHIT, MEIS2, SHROOM1, PTPN11, TMEM135, AGFG1, TMC7, C1orf52, KLHDC1, ATXN1, TMTC2, SVEP1, KLHL32, SEMA4D, HSD11B1, CDK18, BCAR1, BTRC, NRDC, PDIA2, SCOC, APLP1, SLC48A1, GPHN, QKI, LGI3, ACP7, TNKS, KLK6, ABCA5, AVEN, CDC42BPA, ELOVL5, LANCL2, CD47, TLL2, ADAP1, CPB2, PICK1, ZNF638, SNX30, BBS9, BAIAP2L2, LIN54, AKAP6, RYBP, CHODL, PPP2R2A, APIP, CCP110, IZUMO4, LAMTOR4, AIG1, MAP3K7, OMG, EMC7, TSPAN8, DCUN1D4, ZCCHC24, CELSR2, CCDC102B, NASP, KATNIP, PALM2AKAP2, GJC2, GSTK1, CLCN3, CYB5R2, COL9A3, PKP4, TRA2A, PPP4R2, CCDC66, OSBPL1A, ZNF397, SBF1, TMEM64, AMER2, TDRD3, GRHPR, MEIS1, PSRC1, PROX1, UBA52, RALGDS, ANP32A, PAQR4, TMEFF2, ANK3, MARCHF8, PAFAH1B2, BIN1, DAZAP2, S100A13, SGK3, FGFR1OP2, PPIA, CDK6, EID1, AMOTL2, SPIN1, PGAP4, DCTN6, SPINT2, ACSL1, EFR3B, FTL, MAP6D1, MTURN, AZGP1, ARRDC2, C1orf122, SLTM, COPS2, ZMYND11, SLCO1B1, TNFRSF21, PLA2G4C, CYB5R4, RAI14, DLC1, ZNF451, IBTK, PAIP2B, PEBP1, UBR1, TMEM219, MYH11, CLN8, ROGDI, HYCC1, LURAP1L, SLC35B3, CTNNA1, ENOX1, NINJ2, TUBB4A, NDUFA3, SLC9B1, FMNL2, ZNF721, KATNAL1, LDLRAP1, IPO13, TIAL1, SH3GLB2, COL9A2, TSGA10, ANKUB1, TRIM13, STMN1, KIAA0232, TBC1D13, SRP54, PHLDA3, DYNC1LI2, COX5B, USO1, HIBCH, USP54, SLC26A3, RNF141, UNC5B, ZNF281, UBR3, PREX1, EPS15, UNC5C, TBCA, PSD3, COL18A1, CERS2, CDR2L, SYPL1, PRTFDC1, SIRT2, STXBP6, DPYSL2, MYO5A, ZNF37A, LRRC8B, PPM1G, PACS2, NFIX, CNDP2, APPBP2, GRID1, LRRFIP2, SH3D19, SH3BP4, MICU2, RAB11B, DUSP16, PEA15, CHMP2B, FAM91A1, MEGF10, GARRE1, ATXN2, CEP57, CYP2J2, IVNS1ABP, NDUFA10, LMTK1, SLC35E3, NFE2L2, MOG, GABARAPL2, SERPINI1, PTPRF, MFN1, PPP2R2B, HID1, RBX1, ZNF333, SRSF5, VRK2, ZDHHC11B, SH3YL1, COBL, SPCS1, VPS13C, ITCH, NKTR, FAF1, HSPA2, MED27, FBXO32, EIF4G3, TIMMDC1, MEGF9, PHLPP1, FEZ1, EML1, TMBIM6, DIS3L2, SOBP, HAPLN2, YIF1B, KLF13, TKT, PCCB, CSE1L, ABCA6, FGF1, PSMB7, USP14, FBXO21, ARAP2, HSD17B7, CPM, PPM1B, DDX17, PRELID2, ZMYM2, OTUD7A, SSH3, ANKH, PSTK, PPP1R14A, TMEM184B, REEP3, SLC44A1, BACE2, TSEN15, NCOA6, ZNF483, CRADD, NUAK1, GAB1, MARCHF1, CPPED1, TULP4, ST18, GPRC5B, AGTPBP1, TJP1, BACE1, RAB30, RCAN3, FARP2, CXADR, KANK4, RTKN, SEMA4C, PRKACB, RALGAPB, SRRM1, NCAM2, DPY19L1, PSAT1, MTERF1, ADSS2, TUBA1A, PTPRK, MAPK8IP1, ATP11A, CA14, SLCO3A1, EMC2, TMEM123, ADAMTS14, CRYL1, INF2, RALGPS1, PIGK, NRBP2, PRDM2, PHACTR3, NDUFAF3, SHTN1, ADAM15, FBXO28, COL16A1, PHLDB1, EPB41L3, ATE1, PFN1, GAREM1, SECISBP2L, PYURF, PLXND1, TFDP2, CNDP1, TRMT10A, CEP170, KBTBD3, MACIR, CBR1, TRIM59, PRKAR2A, RNASE1, HIPK2, CDC42EP2, KIAA0930, TMBIM1, PTS, IP6K3, ZNF644, SNX1, TYRO3, ENOPH1, DDR1, ZNF146, ABHD6, FAM229B, SEC11C, CPEB2, PLEKHB1, PRR5L, PDE1A, PCGF5, ZNF302, SPP1, SHC4, KLF7, GAS2, PAAF1, HTATIP2, COX7A2, ITGA2, PIK3C2B, C10orf90, APP, SLC6A15, DDRGK1, POMGNT1, ZBTB37, URM1, GET1, KIDINS220, KCNJ10, AMN1, CACNA2D1, TTLL5, CDC73, HDAC11, PLEKHG3, GLCE, MAP7, SEMA7A, MAN2A2, TMEM230, ST13, TSHR, GIPC1, SEMA6A, BTBD7, MTRR, GTF2H5, PPP2R3C, SORCS2, WIPF1, CPB1, TNRC6C, MAU2, DEPTOR, SERINC5, EVI5L, NALCN, ENPP6, SOX10, DHX15, RNF152, NEK1, C6orf89, ATOSA, COPE, NSD1, HSD17B4, SMC4, PRPF39, KEAP1, DPY30, TLE4, TMEM125, SLC25A16, RAB11FIP4, GLUL, INPP1, SYT9, SLC22A23, LAYN, CARNS1, SYNGR2, TANC2, PXK, CBFB, FA2H, SLC5A11, RSRP1, NDRG1, AUTS2, TRAPPC10, ITFG1, HS3ST5, HCN2, RANBP17, CLOCK, EEPD1, TMEM87A, TPPP, ABHD5, YWHAQ, ARIH2, ANO4, SASH1, CUEDC1, PRMT2, TP53TG5, VAMP3, FRYL, CD9, CARF, YPEL2, KNOP1, GOLGA4, AUH, CPNE2, SSBP3, S1PR5, CCDC138, AP3B1, ANKRD12, EML2, OSBPL9, TJAP1, MUSK, CHKA, ABCA8, RAP1A, SEC62, DENND5A, GTF2IRD2B, SLC11A2, FAM131C, FAM177A1, SVIP, ENPP4, KATNBL1, MAL, GREB1L, RPL38, TESK2, DNAH17, ELAPOR2, RAB40B, DOCK9, UBL5, TRMT13, NFKBIZ, EIF4H, ATOX1, SNX24, PIP4K2A, MPDZ, RASGRF2, CASD1, LRRC8D, RAPGEF5, RECK, TTL, KLHL42, CPEB1, CSAD, BTBD3, SETD4, USP39, INSR, SACS, TOM1L2, TIMP2, ENOSF1, LGALS3BP, TRIP12, SF1, RICTOR, TMEM98, FAXDC2, CALN1, STRN, UVRAG, PPWD1, C9orf85, SLC45A3, CADM1, SEMA3A, SPOCK3, MBOAT1, ANKS6, EEIG1, NBPF1, SLC12A2, MDM4, OSBP2, EYA3, LURAP1, SLIRP, SKP1, TCFL5, RASAL1, COX19, LDLRAD3, NAP1L4, ZNF3, SGPP1, UBAP1L, FAR1, NDUFS2, MAST3, JAKMIP2, RNF34, FNIP2, TRIM2, MYSM1, PAFAH1B1, MBP, MLH3, COPA, EMC10, ACER3, POLR3G, BBX, ST6GALNAC3, EFCAB11, ANKRD28, CCSER2, TMED10, GPD1, MFAP3L, ZC3H6, ATP10B, CERCAM, TMC6, CD55, MAP1B, SRPK2, BPNT2, SAMD12, POLK, SGPL1, RCBTB1, PPP1R3E, ARID5B, ASPHD1, EPM2AIP1, SCCPDH, ELAVL3, MYL6, FLNB, AIF1L, USP48, WDFY3, ZDHHC20, BPTF, DAD1, ZNF652, SNX6, THOC1, ECHDC1, RPS6KA5, BCL2L1, MOB3B, PBX3, FRK, PUF60, DTNB, GLDN, ARSI, CAPN3, PRUNE2, CRYBG3, ATP6V1E1, WDPCP, GALK2, CRTC3, GAB2, ACTN2, C12orf76, RFFL, TMEM258, MTCH1, LMBRD1, ZBTB44, ZNF704, SCGB2B2, PHTF2, SERINC1, METAP1D, TBC1D12, ZFYVE19, CHRM5, PIGU, DOCK10, ARPP19, SPATA6, MAG, CCDC112, RFTN2, FERMT2, CINP, NDUFB4, GPR137C, AP3B2, VPS8, PRNP, TALDO1, PWWP2A, CHADL, C18orf32, UTP20, TFEB, CEP85, UHRF2, TRPC1, H2AJ, TRAPPC2L, NCKAP5, CPS1, KCNQ1, LRIG2, OLIG1, TERF2IP, CLIP2, SRSF11, RABGAP1, OPALIN, BORCS5, EXOC6B, ANAPC5, PLEKHH1, GATB, CCNE2, HMGN2, CHD1L, ST3GAL5, NCBP3, ARHGEF7, SIK3, DNM1L, UGT8, POGZ, RTN4, CTDSPL2, GRB10, DTWD1, CYP7B1, POLR2I, DYNC1I2, PPM1H, MTX2, TBC1D2, SGK2, PACC1, RBM48, AGAP1, LSS, ARID4B, QDPR, GARNL3, SLC13A3, ATG14, ARHGEF10, PRR18, MVP, TBC1D5, CENPP, TAX1BP3, ZNF189, FNTB, PLEKHA1, CCDC88A, RNF144A, OSTF1, ARGLU1, ATP11B, COMT, MYO1E, SFT2D1, FECH, BCAS3, SLC25A46, VWA1, LGR5, TMEM106B, RAMP3, MON2, SGTA, NEO1, CRYAB, DYNLL1, CCDC7, MARCHF10, B3GAT1, CDC14B, SLC7A14, ZNF536, STAT2, CLASRP, DAPK2, ACSS2, SLC25A29, UGT2B7, SDCCAG8, MAGI2, PUS7L, AGO2, AMD1, FAM120B, SH3RF1, HDAC2, APBB1, LDB3, CD46, MRFAP1, LYPLAL1, ZNF365, RNF220, ZNF532, MAP4K5, SLC24A2, GATM, NME3, PHGDH, SLX4IP, SAMD4B, GAL3ST1, MSRA, STOX2, METTL15, KLHL28, LTAP1, SEMA3C, WDR7, TECPR2, FUT8, LAMP1, CTTNBP2, AK5, NIPAL4, PPP1R16B, HCFC2, SALL1, NACAD, RDX, CFTR, SCAPER, SEPTIN8, MMAB, POLR2F, STXBP3, WASF1, CDKL2, KIRREL3, LPAR1, PALS1, PDE4B, NT5DC1, ANKS1B, ULK2, MTMR2, SEPTIN7, FOXJ3, DOCK1, SETD7, SMAD2, HNRNPDL, PSMB1, FOXN2, FAM171A1, LIPE, PRKCSH, CUTA, SQLE, ARHGAP1, SMARCA5, LRRC63, ZNF135, TECR, TRPM6, CNTN2, EFNA1, WDFY2, RABEP1, LAMTOR5, GNAO1, ALMS1, MRPS22, DLG1, GUK1, SPATA22, FAM178B, RIOK3, TAOK1, VAMP1, PLOD3, NDUFB2, ADAM10, FIS1, ELOVL7, ZRANB3, NKAIN2, CCDC122, MPC1, TTLL4, ZDHHC2, RPS15, SEC22C, RNF130, JAM3, STARD7, SS18L2, FAM13B, DIP2C, ETFB, MARCKSL1, ZC3H11A, IFIT2, GALNT15, ZNF608, FGFR2, TUBE1, NENF, EXOC1, KCTD3, SLF2, PHACTR4, NTM, SCARB2, CD164, ACYP2, WWOX, ZFR, KLHL24, TPM4, RTN3, SNW1, PAK2, CPD, MIEN1, STX4, TMEM128, KIF1A, PSMB5, SH3GL3, KIF5C, CEP290, MCCC1, NDST1, SCD, RASSF2, SBDS, NDE1, MTMR10, COLGALT2, KIF13B, IQGAP1, TRIQK, KCNK1, TPRN, URI1, CFL1, PIGN, FAAH, ZC3H13, NRXN3, CLASP2, KCTD7, SLC31A2, MYO9B, NPC1, CALD1, DDHD2, ICE2, PIEZO2, HHIP, POU2AF1, MXI1, DDHD1, SLC16A7, TNS1, AMPD3, AKIRIN1, ABCA2, AKAP11, LCOR, NKX6-2, MICU3, VAPA, FANCL, RBL2, EFS, MYRF, RNF170, ELOVL6, DOCK5, CSRP1, GABPB2, DPH6, NUP210L, SLC38A9, SLC25A13, FTCDNL1, TTLL11, SREBF2, RHBDD1, ATG13, OR7A5, NUCKS1, KIF21A, AASS, PPP2R5A, DNAJB2, EIF1, FCHO1, NCAM1, DHCR24, MYO1D, N4BP2L2, JAKMIP3, JOSD2, NSMCE2, ENO4, FAM221A, A1BG, SMARCAD1, NLN, ATP8A1, ABHD17B, PHACTR1, HECW2, ZDHHC14, L3MBTL4, SPG11, KIF13A, AMPD1, TOX3, TSPAN5, ANK2, ANXA4, TF, TPPP3, PRKCZ, SLAIN1, VEZF1, HMGCL, PLCH2, POLR2G, CES4A, CFL2, ZSCAN31, LGR4, ANKRD36, SANBR, BRSK1, TTLL7, EFHD1, TATDN1, DICER1, ZNF621, PDCD6IP, CERT1, PI16, CCDC82, PCM1, MYOT, FNTA, DOHH, CDH19, RALY, STPG2, FBXO42, DLG2, MDM2, PKD2, APOD, TBCB, KIF1B, MBOAT2, IFIT3, MOBP, RHOU, TMEM50A, RAP1GDS1, USH1C, HEPN1, GANC, ADAM19, PPP1R12B, PTMA, MYO6, HACD2, FAM174B, MAP1A, ADAMTS4, LPGAT1, BOK, MKRN3, FAM174A, SUN2, VSTM2B, HIP1, NECAB1, YTHDC1, STARD13, SLC35D2, ABHD17A, NHLRC3, ZEB2, TMTC4, GALNT7, P2RX7, EYA4, ZNF280D, SLC20A2, LMF1, CIRBP, PTPRS, IWS1, ANLN, SEC14L5, ARPC5, GCA, MFF, PIGM, RHOA, DIP2B, ZSCAN18, ANKRD36C, SNRNP40, RGCC, DNAJC6, LNPEP, KLHL2, CDH20, KIAA1755, RYR2, CCDC90B, NUDCD2, NSRP1, LRP2, SLC9A9, SSNA1, SESN1, UBE3C, EDF1, LGALS1, DDT, KCTD13, ZNHIT1, MVK, RHBDL2, ENDOD1, BIRC6, CD22, ZCRB1, MTUS1, FDFT1, PHC3, GIGYF2, PDE8A, RNH1, NCOA7, GLIPR2, RASGRF1, MAP3K11, CCNY, PARN, ADAMTS18, SPTLC2, KRIT1, NMUR2, TSPAN15, CDK5RAP2, GDE1, UGGT2, NAPG, RUFY2, SPTBN1, UBB, EPHB2, PLPP2, NXPE3, TARS3, APBB2, RBM26, FBXL7, CAMKMT, ERBB3, MTDH, GXYLT2, ZBTB38, UBE2G1, CHMP2A, PPP2R3A, RAD50, TRAPPC13, HECTD4, USP8, PARP1, GALNT6, TMEM260, LTN1, PCSK7, MAGI1, ZNF565, WDR20, ZBED11, STARD9, CNKSR3, GOLGA7, SAR1B, MAP7D1, NAA25, FAM222A, PLLP, ARL2BP, UBE2E3, SUMO1, GLG1, PLPP1, ZCCHC7, PRCD, OR2L13

Column: 41467_2020_17876_MOESM7_ESM.xlsx-Data_4-Unnamed_12
Caption: network is built by extracting PPIs from PPI network between cell-type-specific genes (Supplementary Data **4 and Supplementary Note 4**)  Supplementary Data 4
Genes (1541): PHF21A, KCNIP1, PDIA3, PLEKHA5, VAV2, RFX7, PRICKLE2, NTM, H3-3B, FCHSD2, SLC12A8, NELL1, SPOCK2, PHF14, PNISR, SNRNP200, HMCN2, IER2, CDH18, CLASP1, ACTR3B, SEMA5A, RNF24, SV2A, ZNF827, MAP3K1, SCN3A, CHD7, PLOD2, OS9, PKM, FABP7, HAT1, TPCN2, MALRD1, MTCL2, ACAP3, COQ9, LUZP2, SERP1, CREM, SPIDR, IQCH, MICALL2, NTN1, SEMA3E, NSF, MT3, DUSP6, PARP8, UQCRB, SCFD1, GGT7, COPZ1, LY6E, SERPINB2, TAGLN3, ATP2B4, COL6A1, PXYLP1, CMYA5, HMGCS1, FBXL2, SAPCD2, ZC3H8, SYT17, PHF21B, ACSL3, PLEKHH2, ZNF516, SPATS2, CDC7, MMP16, NGF, ZNF365, PSAT1, PLPPR5, CNTN3, NAALAD2, TRHDE, PBX1, DTX3, COL5A1, MEGF11, CHPT1, B4GAT1, MT2A, NCOA1, NLRP1, DNER, METTL21A, PLEKHJ1, ZFP82, KIF3A, COL19A1, BCAT1, ZYG11B, INTS10, SNX3, SNRPB2, HNRNPA0, SIMC1, C2orf80, DAB1, CLDN10, ZNF462, CAPZA2, FMN2, ARF1, MAPK8, RND2, MLF2, THY1, DBI, NMD3, APEX1, PTPRZ1, B3GAT2, CNTNAP5, CHDH, CADM4, HNRNPU, FIGN, PDE7B, BRINP1, GINS3, SAMD4A, NFKBIA, LRTM1, TAF1C, DYNC2H1, ME1, LIMA1, CDK4, TRAF3IP2, PDPN, SRI, MATN2, GNG4, DENND4C, TTC7B, PARD3, NRG3, LSAMP, ILF3, COL9A2, CSPG4, FBXO16, DNAJB1, LRRK2, HTRA1, ARHGEF3, CAMLG, THYN1, ZNF793, POLR2J, LDLRAD3, RIGI, GTF2F2, SDCBP2, ESD, RAB6A, DNPH1, ANKS1B, LRRN3, GABRB1, ST8SIA5, NREP, NOTCH2, OPCML, NUP42, SRSF7, KAT6B, CDH6, SUSD5, EIF2AK2, TTC39C, BCL2L14, IGSF10, SCRG1, FADS3, ADH5, PAWR, ZNF490, ITGA8, IGSF21, SSB, ADGRB1, SLC35F3, MNAT1, KIF1C, MAP2, EEF2K, GRIK2, PXDN, HIP1R, LMO3, IDH1, REV3L, AJAP1, PMS1, ZHX2, ENHO, RCN1, CRISPLD1, PRRX1, EXOC4, SUB1, CTDSPL, STEAP2, ADGRA1, RAB26, NDUFB1, EHD3, TPI1, ZSWIM5, DPY19L3, BTG3, CPNE8, ETV5, PKNOX2, COL20A1, SLC25A4, PLEKHA2, RPS20, SYCP2, FOCAD, ANTXR1, HLA-B, ARNT2, TEX30, KIAA1217, ARK2C, FARS2, SHISA6, RAMP1, TUBGCP4, EIF4A1, BEST3, UQCRH, DPP10, NMNAT2, PLCE1, RBMS3, SLC25A12, UNC50, TMEM9, CDC42BPA, ATG16L2, CTNND2, CACNA1C, ENSA, TRAK1, EMP2, FILIP1L, DENND5B, CLU, EFCAB7, PROM1, GRIA4, ASAH1, PRICKLE1, ATP2B2, DCBLD2, GRID2, TIAM1, LRRN1, FOXN3, C3orf70, ANGPTL1, CYRIA, TIMP4, ADCY2, KLHDC10, CPE, LRP6, TAOK3, SHC2, TMEM9B, SGCB, RPL13A, FAM184A, SPRY4, CACNG4, ITGA9, ARL4A, SLC24A3, B2M, DECR1, PTPRG, GSAP, TNS2, ATP8A2, KLHL7, FERMT1, STK33, CAPN7, EGR1, EPSTI1, PCMTD2, COL15A1, ZDBF2, SAT2, MAST1, ASTN1, ESRRG, MYEF2, GYPC, MBD5, PRKCE, CCNH, ADCY1, IDI1, CHAC2, COX20, BCAN, RAB27B, LRBA, PRPF40B, ASIC4, MTSS1, APC, SSPN, ALDH1L1, NINJ1, MGLL, SLC15A4, MST1R, EPC1, XKR6, HNMT, WLS, CHD9, ADGRL3, RGS7, MAP3K13, POU6F2, KCND2, SMOC1, CCDC88C, CHN1, CD200, MMD2, TTC19, GALNT13, SFRP4, AXL, RPS6KA2, CTNNA2, KLF12, ATP1B2, XKR4, ITM2B, SNAP25, PTDSS1, SCD5, LRRC37A3, SOS2, CDH11, HMGN1, TMC2, RALGPS2, DENND2B, NBEAL1, MB21D2, GNG2, HNRNPA2B1, MAP3K4, STXBP5L, PDZRN3, ANKRD6, GRIK1, REDIC1, ANKRD28, MPPED2, DGKI, PLAT, ASCL1, ZNF790, AFAP1, ACTG1, PPP3CC, ERCC3, HAP1, CYFIP2, PIGN, CC2D1A, LY6H, ROBO1, N4BP2L1, GOLM1, SCN2A, ZNF814, ZNF749, RGS12, SMIM20, HELZ, NTRK3, SNAP91, TPST1, RPL27A, FAM135A, BDH1, NDFIP1, ISOC2, SETBP1, SOX10, NACA, ADAM22, ELAVL4, CREB1, PTPRM, SLC38A1, KAT2B, PSMD12, SORCS3, SOX6, RIMS1, CLIP3, GSTP1, KSR2, FZD6, TPM1, CDC14A, HIVEP1, GAL3ST4, UQCRC2, COMMD6, RAB1A, CHL1, HS6ST3, SUMF1, MSRB3, CACNA1D, CCT2, FBXO11, S100A16, OBSL1, QSER1, MRPS25, AP3S1, NHSL1, COL11A1, RGS2, ICA1L, OLFM1, TMEM41A, NOS1, RGS22, GNPTAB, MYH10, RIMKLB, MLLT3, ATP6V0E2, GSK3B, CERS4, ZBTB7C, GALR1, SLC5A9, KCNMA1, CNTN1, ARHGAP44, IGFBP5, MPG, DGKH, DCAKD, RAB3IP, UNC5D, GHR, TBC1D14, FAM110B, USP18, CDH10, DDX18, C1orf21, PDE4DIP, PIK3R1, SRGAP3, KIF26B, ZBTB20, FAM168A, S100A10, DMPK, SYNE1, SYT16, IP6K2, CERS6, GPATCH2L, PGM3, TNK2, OMG, DLL1, UNC79, MDH2, GLT1D1, DTNA, SOX15, RGS7BP, ADARB2, HOOK2, NDUFB9, BRINP2, CRB1, GOLIM4, MAGI3, EIF3M, LYPD1, TMEM184C, MAGEF1, RPL7L1, STK32A, RASD1, PLEKHA6, NPAS3, ZNF292, EPN2, PLPPR2, ARHGEF28, SOX8, IFIT1, ZNF114, LPP, GPR17, CADM1, CNTN5, ATXN10, BMPR2, CACNA2D3, EIF4A2, NUP160, PSAP, PDIA6, FOS, RPL10A, CC2D2A, ANGPTL2, AHDC1, MRPS6, NRSN1, SPSB4, KCNT2, SLC3A2, ABHD2, SCN1A, SPC25, ARHGAP32, LHFPL4, PPP3CA, RTKN, ATP6V0E1, COL9A3, RPS8, PACS1, FMNL3, PLCB4, ADAMTS17, UQCRC1, JUN, LRFN5, SLC1A1, ANXA6, FER, GPM6A, NCKAP1, POLR2C, ALK, DGKG, ANO6, SLC4A10, KCNJ16, PDLIM3, ME3, MMP17, ZNF423, ELFN2, FARP1, WASF3, TMEM163, TRIM9, PDE6D, RTF1, ZSWIM6, PLPPR1, KAZN, GRM7, THRB, SULT1A1, ABI2, PHYHIPL, ILDR2, ASPH, KLHL1, SPATA9, VDAC1, ZMAT3, CRMP1, CAMTA1, PPFIA1, ASIC2, ZCCHC24, KALRN, GOLGA8A, CIT, GAP43, DLGAP4, KIF13A, KANSL1L, HLA-C, SMAD3, SCG2, ZNF704, RAB14, BCL6, RPS23, DYNC2I1, SOX13, CTSO, ADAMTS6, KCNAB1, PAX3, SLC6A1, ZDHHC21, MIDN, ARHGEF4, FGFR3, HECW1, EPHB1, SLC8B1, SHISA9, SLC7A6OS, EPB41L4A, MARCHF1, FAM184B, ADAMTS9, PON2, CA1, NKAIN3, PPM1K, AKT3, HSPH1, SHISA4, LMO4, YIPF3, RUSC2, FAM13A, CCND2, SGCZ, ERGIC1, TMOD1, CACNA1G, GLYATL2, COL4A3, DDAH1, ARL5A, ALDH1A3, SDCBP, IL1RAP, SETD5, PAM, ARHGEF11, CDH4, STIM1, MTERF4, RPL13, CREBBP, POU2F1, VASH1, SLC2A13, AKAP12, ZNRF3, RAB31, KANSL1, H2AZ1, COMMD1, SERPINE2, TRIB2, KANK1, ADGRG1, SORBS3, TAP1, DUSP26, SNTG1, MYT1L, RHOBTB3, SMAD1, LDLRAD4, POMT1, TTC8, GET3, RFX4, NLGN2, ANKRD55, NDUFS3, RPS19, PEAK1, NRG2, LUZP1, PPA2, RBM39, CAMSAP2, NEBL, SUSD4, RHOC, PTN, ZDHHC22, MPC2, ATP2B1, BRINP3, METTL24, RPL34, SGCE, NINL, SYCP3, NUBP1, GRM5, CPNE5, RPL32, SLITRK5, SLC1A2, AMZ1, SON, LARP1B, AZIN1, HSD17B12, ECHDC2, MAML2, NAE1, CHST8, ANKFN1, GLO1, PCDH15, NEDD4, SNX25, LRRN2, CNRIP1, EP400, TXNRD3, TMEM132D, MARCHF3, DENR, SEC24D, GPNMB, DLGAP1, GRIK4, CAMK2D, CACNA1A, FRMD6, NKD1, TMED9, SLC8A1, GNG12, NIM1K, SLMAP, MOV10, LIMD1, RPN2, GRIK3, MIB1, FRRS1L, KCNIP3, SEPTIN2, RPL8, SPATA6L, ARHGAP20, ANKRD26, MDGA2, FAM3C, MRPL3, EMID1, JAM2, RPLP2, ERC2, VWC2, MYO9A, SLC44A5, MYO10, NELL2, VGLL4, EBF4, GPR37L1, USP25, BRK1, LRPAP1, HNRNPR, COL9A1, SEZ6L, PPP4C, PDE8B, TCAF1, PLCL2, RPL31, RPL7, DCLRE1C, GNAS, CNIH3, LRFN2, PACSIN2, CBR4, RAVER2, ZNF207, RALYL, CDYL2, RIMS2, IL17RB, MAMDC2, SENP7, ZNF438, SCN8A, TCTN1, IFI6, ORMDL1, KIF3C, IGF2BP2, GNG3, PRKG2, G0S2, NFIB, LPIN1, CHD6, PCDH7, DPF1, C1QL2, PDGFRA, PTPN14, CA8, B4GALT6, SHC3, KIF2A, ACVR2A, RAN, GUCY1A2, ZEB1, CADPS, VDAC2, XPR1, SPATA6, CA10, PLPP5, TRAF4, HEY1, RORA, BCR, TTC28, CSTF3, TRA2B, NLGN1, PTPRT, FZD3, VCAN, FUS, MGST2, MRPL16, MEAF6, SYNGR1, LHFPL2, DPYSL3, KCNQ2, HMGCR, MYT1, NT5E, CELF2, SPHKAP, CNN3, SLC18B1, TXNRD1, HECTD2, PPIB, RARRES2, DUOX1, NKAIN4, RABAC1, KCNB1, TMEM38B, HSPA1B, CXXC4, LRRC4C, PTPRJ, UPP2, LRRC7, SET, CEP126, SCG5, STXBP1, PTPRE, MSMO1, SEL1L3, ATP6V1G1, SPCS2, GADD45B, PARVA, PAPOLA, PCSK5, ZNF148, PTCH1, MSI2, RHBDL3, RFX3, MED12L, BCL9, WIF1, NAV1, RAF1, CELF5, KMT2C, GPSM2, ZNF804A, EPB41L5, FIBIN, ATP13A4, SYT11, ZNF714, XRCC6, LRP4, VAT1L, DDAH2, VEGFA, PRKCA, RAPGEFL1, CLSTN1, ARPP21, UBE2E3, KCNIP4, P2RY14, UXS1, ARHGAP15, MN1, RXRA, LAMP5, SLC35D4, HDDC2, GPALPP1, FRY, CCSER1, MIPOL1, TNS3, MFF, LAMA4, MMP3, NTNG1, CNTN6, ERH, MKLN1, GALNT10, PRKD1, C1QL1, TNIK, ARID4A, HSPA8, ARHGAP31, NOVA1, TMEM176B, NOP56, CHLSN, PPP1R9A, SCAMP1, TSPAN3, ATRNL1, PLPPR4, ADAM12, FGF14, EIF1B, ISG15, PYGO1, TMT1A, MARK1, VPS35, TUBB, KHDRBS3, OLIG2, IRS2, CDK14, GTF3C6, PFKM, LRP1, TMBIM6, RAB3C, SLC25A3, CCDC50, APCDD1, CWC27, MT1M, SF3B6, PDXDC1, PDGFC, KIAA1549, AMPH, NAV2, ENTREP2, CEP85L, APBA2, ST7, THBS4, STRBP, CHST12, ETS1, GPD2, TMEM179, FYN, LRRTM4, PLPP4, ABCC8, TAPBP, PTPRO, PITPNC1, IQSEC1, LNX1, MAST4, CA3, CACNG2, CACNB4, PREX2, FGFR1, CDC26, TNR, DCLK2, SMYD3, TRERF1, INTS12, GAPDH, LAPTM4A, RGS6, METTL3, PRSS23, PPP2R1A, WSCD1, ANO3, SGCD, PARP14, CLPTM1, RPS7, TMEM132C, NF1, B3GNT7, RBMS1, ERO1B, PCOLCE2, NT5DC3, COL27A1, MPZL1, RIN2, UGDH, CST3, LSM6, GFRA1, KCNK2, CACNG8, CDH2, TMEM243, CYP46A1, SCUBE2, GAD1, NCOR2, NRCAM, ELMOD1, JAK1, LHFPL3, ADD3, SCG3, DOK6, PCDH17, PLLP, HIF3A, ETV1, DAG1, HSPB1, CCT3, USP43, PLCB1, KIF19, WWOX, ZFR2, TUBB2B, RAI1, SPRED1, CAMK1D, TGFA, ANXA5, ADCY8, HS3ST1, ST8SIA1, MAP3K5, SPDYE3, WWP2, MANF, MED13L, NRXN2, CAMK4, SFPQ, COL4A4, SRSF10, CALCRL, AGBL4, APPL2, GNAL, TOM1L1, ICA1, SULF2, CHST9, RGS17, FAM171B, RMI1, FGF2, LDHB, MYOM1, DLD, TTC3, FLRT2, GSTM3, RIC8B, YAF2, SCFD2, HSPA1A, ABAT, CD82, SMAP1, HNRNPK, GSG1L, PRSS48, CA13, CABP1, JMJD1C, NTRK2, DCC, DDIT4, RPL29, CNOT4, GRIA2, EEF2, STX8, SLC22A17, CACNG7, RPL18, BLM, MACROD2, FRMD4A, AKAP13, ACAT2, ADAM23, SPARCL1, RGMB, USP3, BANF1, RIT2, HIF1A, SMOX, TMEM178B, FNDC3A, ARHGAP10, TSHZ3, FNDC3B, TNFRSF21, ANGPT2, RIC3, CNTN4, RPLP0, BICD1, GPR176, GPR155, HMG20A, ZNF124, TCF7L2, BASP1, HSPA5, HIP1, UST, RPL24, NIN, AKAP7, TMCO1, RAB2A, PALLD, AAMP, YIF1A, APH1A, ATP1A1, ABI1, GFOD1, BMPER, PRKAR1B, SLC35F1, ANO5, MICU1, GPRIN3, RHOT1, PNKD, ARHGAP42, FAM78B, RAP1GAP, HLA-A, LRRFIP1, PTPRN2, FADS2, STK32B, ASIC1, ESR2, ENO1, ATP1A2, MYCBP2, UGGT2, B3GALT2, PHACTR3, SCMH1, ANKRD30BL, CADPS2, CSMD1, GNA12, DHRS7, SNPH, ADCY9, RNF157, XYLT1, TMEM196, RPL23A, ZNF730, FAR2, CSGALNACT1, EMC3, ACOT11, BAALC, OLIG1, EHBP1, NALF1, ARHGEF12, EGFR, WFDC1, NDUFA12, SCN7A, ACP2, CRISPLD2, FLRT3, UQCRQ, GRAMD1B, GOLGA8B, HSPA13, FHOD3, RNF180, CD63, PPP1R15A, GPR162, TRIO, STAG1, CRTAC1, NBAS, DISC1, BACH1, SREBF2, MGST1, ZNF521, PRCP, CREB3L1, MT1E, FSTL4, PPP1R12A, RAB11A, HDAC9, HSP90AB1, ANO10, RTN1, COL5A3, ADGRB3, TNKS, SRSF6, EXOC6, SLC22A3, QTRT1, GDAP1L1, KCTD1, ATCAY, ITM2C, CCND1, MYO16, RPS27A, MYDGF, NME9, PELI2, PRMT9, MCF2L2, IMMP2L, DPY19L2, ARHGEF38, SEMA3D, UPF3A, WDR17, CPNE3, REEP1, MAK, RPL14, CSNK2A1, RNF175, MACROH2A2, BEND7, KDM2A, RAPH1, COPB2, GPCPD1, SPAG16, QPRT, KCTD16, JARID2, TMEM147, CD59, NR3C1, IGSF9B, DENND2A, DENND1B, CPNE4, DGKB, TCF4, MCTP1, CD151, ITPR2, NFIA, NTN4, TSHZ1, IFITM10, TOX, ATP2C2, ST3GAL6, TIMP3, DOCK1, SERGEF, PRTG, BMP7, NBEA, PTGFRN, ATAT1, COTL1, ARMC8, HIVEP2, PLPP3, NOL4, EYA2, CPEB4, CADM2, LONRF2, SOS1, ERBB4, PIK3CA, P3H2, PIP5K1B, RCN2, TUSC3, THSD7A, CSNK1E, KLHL5, UNC80, STAT1, GPR146, PID1, ATP1B3, RNF150, SAMHD1, FGF12, PLD5, RUBCN, ETV6, SOX4, SMC5, LRP1B, EBF1, SOX5, HPD, U2SURP, SDC3, NXPH1, HSPD1, SERINC5, PDE4D, HERC6, TOX2, BCHE, DDOST, TIMM13, PURG, RNF182, NDUFA5, PRELP, CRACD, CUL5, APLP2, RRAGA, ADRA1A, ADGRL1, USP24, GRAMD1C, CRLF3, POR, PDLIM5, CDH13, SLC41A2, PLSCR4, UBASH3B, PGAP1, LYRM4, ACHE, PPT1, OSBPL6, GDAP1, RABGAP1L, SRSF3, G6PC3, SORCS1, SYT14, NMT1, VIPR2, CADM3, ANKRD46, KHDRBS2, AFAP1L2, CSMD3, NR3C2, TMEM100, TRPC4, FDPS, LRP2BP, PHLDA1, CSRNP3, DGCR2, PRKAA2, CCDC146, SCN9A, NCOA2, DSEL, CHST11, CAP2, PCSK2, IGF1R, COX7C, ASAP1, APMAP, ST6GAL1, ZFPM2, NMNAT3, AGAP1, MAPK10, CEND1, PYGL, SLC8A3, TSPAN13, TANC1, TANC2, SARAF, ANKRD10, TACC2, STXBP5, EPAS1, HMBOX1, GLRB, SBF2, ARF4, MROH9, ZFYVE9, GPR158, RUNX1T1, VSX1, TMEM108, TMEM106C, CDK8, SORBS2, KAT2A, ZMIZ1, PKD1, NCALD, CHCHD3, PMP2, NEU4, R3HDM1, LSM10, GABRB3, PDZRN4, KCND3, CACHD1, CCDC6, GRIN2D, ARHGEF40, WDR11, RBFOX2, NCAM2, GRIP1, CSMD2, GLDC, GPC6, CHIC2, MPDU1, RPRM, DZIP1, DOK5, DPP6, PPARGC1A, PPFIA2, SIPA1L3, TMEM132B, EFEMP2, SNX22, ARL17B, CTTNBP2, NETO1, ST6GAL2, CSNK1A1, HFM1, NRXN1, BCAS2, TNRC6C, RPRD2, ASAP2, ZNF385D, PPM1E, HIBADH, DNAH11, PDZD2, PKIA, ANGEL1, PIGC, RAPGEF4, LUC7L3, ZFP36L1, SEMA5B, PALS2, DSCAM, GLB1, SPRED2, CACNB2, EMC10, SDK1, TVP23A, APOD, PPP1R14C, ARID1B, ADARB1, GRIN2B, CABLES1, SND1, GSTA4, CD81, ZDHHC14, CSPG5, TSC22D1, GLCCI1, ASTN2, C5orf15, STK17A
